Paper: PMC13716624
Gene lists read by software from the paper's tables and supplementary files (Rummagene). Names were converted to human gene symbols, whatever the organism studied; row order is not kept.

Column: Supplementaryfile1.docx-0-Gene_Symbol
Genes (15): ADGRG2, CASK, CHRM3, DAPK2, GRIA3, HES1, HIF3A, HMBS, LGALS3BP, PCDH20, PIR, SGIP1, ST3GAL6, TLR2, ZBED2
